Source: Rummagene, which extracts columns of genes from supplementary tables. Genes are given as human symbols even where the study used another organism, and not in the table's order.

Genes (391): JAK1, RPL37, RPL32, SPON2, OAZ1, RPL5, S100A11, RPS28, HSPD1, CMC1, SAMSN1, GSTP1, BRI3, AIF1, C5AR1, MS4A6A, SRGN, LTA4H, HIF1A, ATP2B1, FOSB, DUSP1, ENO1, PECAM1, RPL7, HTRA1, RPS25, CD74, GNLY, IL32, MAFB, KLRF1, CD69, MAT2A, CD247, MCL1, CD55, CLEC7A, RPS4X, HLA-DPA1, RGS1, JUN, RALGPS2, HLA-DMB, LYZ, RPL15, A2M, FGL2, IL7R, CSTA, RPS16, HOPX, RPS23, SLC11A1, RPS9, MNDA, RPL31, HMOX1, CST7, DNAJB1, PPIF, HLA-DQA1, NAMPT, YBX3, HLA-DMA, AP1S2, RORA, GZMH, EFHD2, FGR, RPL30, RPL36, CTSS, IVNS1ABP, FCGRT, RPL41, CCL4, RPS15, PRDM2, IRAK3, MT-ND3, TIMP1, CFD, HSP90AA1, PRF1, MT-ND1, RPL21, RPL36AL, HBEGF, ATP13A3, S100A9, ATP6V1B2, MS4A7, RPS27A, EREG, RPL13A, HCST, NLRP3, FCER1G, RPL10, CSF1R, RPS13, FOS, SDCBP, TNFRSF1B, KLRD1, APOBEC3A, RPLP0, OGFRL1, GSTO1, CCNL1, ACTB, RPLP2, RPS5, CXCL16, NCOR2, EEF1A1, PTPRE, CES1, B2M, CD163, TOMM7, RPS12, S100A4, FTH1, HLA-DPB1, VIM, RPS29, SOD2, GRN, RPL34, NKG7, TGFBI, FOSL2, EMP3, IFITM3, COTL1, CCL3, ZFP36L1, CD36, HSPB1, SERPINA1, NCF2, RPL35A, VSIG4, ETS2, RPLP1, FCGR2A, IL1R2, RILPL2, RPL27, RPL39, RPS6, IFITM2, CSTB, CD93, RPL23, RPS19, CEBPB, AREG, RPL19, SLC25A6, CD79A, BCL11A, ABHD17A, CCDC88A, RNF130, RPL23A, CLIC3, ASAH1, NABP1, CSF3R, TFRC, CTNNB1, BCL2A1, RPS15A, CFP, CD81, KLF4, APOC1, BANK1, HLA-B, RPL11, CXCL8, YWHAH, RPL8, RPS7, SPP1, S100A8, TYROBP, ACTG1, RPL10A, TUBA1B, SLC2A3, HLA-DRB5, S100A6, ITGAX, MYD88, NFKBIA, RPL27A, GAPDH, MPEG1, GZMM, C1QA, APOE, MYL12A, WSB1, SOCS3, HLA-DRA, RPL38, PSAP, CD63, RNASET2, LILRB2, LGALS3, CD14, VMP1, RPS10, RPS21, SLC1A3, CYBB, RAC1, GSN, MS4A1, CAPG, STAB1, CPVL, LAPTM5, RPL29, KDM6B, PLBD1, MEF2A, SLC43A2, ALOX5AP, MARCKS, RETN, ZFP36L2, PTGDS, RGS2, MSR1, RPS27, RPL18, HSPA1A, TCF4, GZMA, IFNGR1, RPS3A, TKT, MT-CYB, ZFAND5, CD7, RPL22, OLR1, ANXA2, HLA-DQB1, ANXA5, IER2, RPL28, VCAN, CD300E, FLNA, DUSP6, ATP1B3, HERPUD1, RNF149, FCGBP, SERPINB1, CD3D, RPS20, RPL14, KCTD12, CST3, CD44, CTSZ, RPS2, LTB, VEGFA, CD79B, NPC2, CEBPD, C1QC, RPL4, CLEC5A, FGFBP2, PLAUR, RPS8, ID2, UBB, KLF2, CTSD, LGALS1, RPS11, IRF1, MIDN, GADD45B, H3-3A, TLR2, RPL9, HLA-E, TSPO, SLC25A37, PLXDC2, RPL37A, CD2, HLA-A, RPL7A, MAP3K8, CD52, TREM2, ARL4C, MEF2C, EEF1B2, NOP53, EVI2B, RPS18, THBD, APLP2, ARPC2, MXD1, LST1, MT-ND5, FPR1, RPSA, RPL35, S100A12, FTL, GLUL, ARL4A, SPIB, GZMB, FCN1, TNFAIP2, HLA-C, RGS10, TYMP, HLA-DRB1, RPL26, CTSW, RPS3, CALM1, RPL3, SERP1, RPL6, VAPA, RPL13, CD3G, ZEB2, PTPRC, THBS1, GCA, RPS14, PABPC1, ZFP36, CLEC12A, FAU, ANPEP, BTG1, SAT1, BLVRB, ANXA1, EEF1D, CHD1, MT-ND4, LPCAT2, GLIPR1, JUNB, CD37, PLAC8, S100A10, HSP90AB1, METTL9, TXNIP, GPCPD1, GNAS, SGK1, TALDO1, LIMS1, SPI1, IL1B, CTSB, RPL18A, HSPA1B, ACSL1, CCL5, C1QB, HSPH1, KLRB1, GK, NR4A1, RPL12, C3
Column: jciinsight-7-148990-s105.xlsx-Supplementary_Table_6-Human_Aggregated_0_1_Resolution; jciinsight-7-148990-s105.xlsx-Supplementary_Table_6-Unnamed_7
Caption: Supplemental tables 1-12

Genes (1461): ARFGEF3, PHLDA3, CERS2, RPL26, CCND2, EGR2, IL1B, ADAP2, SAR1B, PDGFA, TSPAN15, RNF141, RASSF2, HMGB2, RPS19, CMC1, SDCBP, FRYL, EVI2A, KCNK1, S100A10, EFHD2, HLA-DRB5, YWHAE, S100A12, SAP30, CAMK2N1, MT-CO1, CST7, STRN, RPS15, FAM107B, IER5, STXBP6, NFIX, ERBB3, IDH2, CCNL1, NR4A1, MAPT, MAN2A2, RAP1B, FOSL2, GNAI1, ELOVL1, ADIPOR2, DSEL, NAP1L1, C12orf75, TMPO, CR2, PPDPF, HSPA5, CSTB, RPS24, MPC1, CD163, ZNF488, YWHAH, PPP1R14A, MOB3B, CLIC3, BRI3, CTSW, SCG3, PCLAF, HIP1, SOX8, VMP1, EEF2, RAB14, DYNLL1, CD84, CD44, NFASC, PHF14, GPR183, CORO1A, DDR1, TMEM178A, ELL2, NDUFA5, ANK2, MYL12A, MT-ND4, TMEM151A, COPS9, LTB, SYPL1, MYLK, ARL2, LIPE, TSPAN5, SASH1, OCIAD1, PPIF, MS4A4A, STMN1, CTSB, PHYHIPL, KLF4, ARL4C, ZDHHC14, RNF130, HSPA1B, LGI3, NRXN1, KLRF1, RHOB, JAK1, PLTP, GTSE1, GOLM1, TSPAN3, SRP9, ZDHHC9, GNAS, RGS21, ACER3, SLC16A3, AKAP11, VAMP2, CYFIP1, TMEM176B, RGS12, ENPP4, RAC1, FNTA, HMGN2, TSC22D4, ZNF428, UQCRH, UBL5, ABHD17B, RNASE11, TBCB, CA2, EGR3, MERTK, VWA1, RPS3A, KIDINS220, DNAJB11, RPL38, CDKN2C, BCAP29, NCAM1, TARS3, HLA-DPB1, CLEC7A, PRDM1, ARPP21, SLC2A3, RGS11, GATM, LPAR6, HLA-DRB1, SNX6, SPCS2, HLA-C, CD93, FEZ1, DPYSL2, BMP7, CLDN11, EPB41L3, MFSD6, DLG1, ASPH, TIMP1, C1QA, ATP5MJ, HSPA6, ANGPTL2, CNOT6L, SLC31A2, AKIRIN1, CD69, KLF2, B2M, RUFY3, MS4A6A, CALM1, AGFG1, A2M, RPS8, SIRT2, RPAIN, HSPA8, MAGED1, FIS1, CD82, PCBP4, PGK1, EIF1AX, TRIM2, BEX3, SESN1, COL9A3, SLC25A4, HLA-E, H2AX, SYT11, DBI, H1-3, CD74, RAB7A, CH25H, LGALS1, LYZ, EPB41L2, OGFRL1, PHACTR3, MAP1B, CD52, MS4A7, CNTNAP4, ANXA11, HMMR, SRCIN1, FKBP3, MYRF, C5AR1, ITGAX, BEX4, DTYMK, TUBB2B, HP1BP3, CES1, RNF13, CCP110, RAB2A, NEMF, NKX6-2, CENPF, MOBP, PDAP1, ADAM8, TKT, NCF2, TPX2, PSD3, RPS4X, RGS14, RPS27, DEK, MAFB, PFN1, OLIG2, TLE4, TCEAL4, LTA4H, RAB4A, C1QB, MAL, LHPP, ITGAM, SPART, GZMM, RABAC1, EML4, CKAP2, PLEKHB1, RPSA2, TREM1, ARHGAP21, VBP1, DUSP11, RGS2, CNN3, MXD1, DUSP12, CLEC4E, FMNL2, KLRB1, CRBN, RPS14, MFF, ATP1B1, SLCO3A1, RBX1, CALR, LANCL1, LILRB4, PRUNE2, CKS1B, HMOX1, PPA1, H2AZ2, SOCS3, PCDH9, PCMT1, MARCKS, PEPD, SH3GLB1, CKLF, PPP2R2B, PTGES3, SHD, CLIC4, ENPP2, KIF3A, FDFT1, RPS3, RGS22, SRGAP2C, NDRG1, ATP8A1, ZBTB20, PCBP1, PRRG1, SUMO2, DYNC1H1, FOS, TFRC, S100A6, ZFP36L1, CNP, PLEK, ANXA2, CST3, PHACTR1, ANKS1B, H4C3, IFI30, ANKH, PTTG1, MIGA1, FTH1, SLC25A3, ADM, ARPC1A, MAPRE2, SPON2, EID1, HEPN1, ATP6V0B, IL6ST, SLC12A2, SLIRP, CD300E, SPTLC2, FMC1, CCNI, RHOBTB3, GPR37, KIF5C, DNAJB1, MEF2C, ZDHHC20, GRIA2, DNER, ATP6V1E1, LIMS1, MYL6B, PTPRZ1, PLPP2, GZMB, RTKN, EMP3, PAPSS1, FKBP5, DOCK5, TRAPPC2L, SQLE, CX3CR1, UBE2K, RPS5, CSRP1, CD3D, LIFR, SRGN, ROGDI, HLA-DMA, NDUFAF3, TTC3, NAPEPLD, MBP, RND2, ALOX5AP, RPL4, TPI1, GOLGA4, CXCL8, CALM2, POLD2, HK2, ARHGAP23, SCD5, LRP1, PRNP, COL18A1, FCGR3A, FAXDC2, GPM6B, SELENOP, UBC, CDKN1C, HTRA1, GOLIM4, RAP2A, CTSS, SEC14L1, IGSF6, RAB40B, PABPC1, ARPC2, FAR1, EGR1, THBS1, PLXDC2, CREG1, RNH1, PLLP, CHADL, ASAH1, KCNMB4, PHLDB1, AHNAK, NUCKS1, HLA-DQA2, CYP27A1, SLC24A2, TMEM87A, ABHD17A, MOG, HSPA1A, RPL9, BCAT1, ENHO, EEF1A1, ADGRG1, PSMB5, NRBP2, RALGAPA1, GPN3, HSPE1, PCNA, SAT1, SCRG1, GADD45B, DSE, NACA2, JPT1, COX8A, RNF213, SERINC3, LGALS3BP, GABARAPL2, JUN, SLCO2B1, HSP90AB1, PTPN11, FAM13C, METRNL, AP1S2, SCIN, PLP1, IL1R2, ARL6IP1, ZEB1, SEC62, ENO1, HIGD1A, DNAJB2, GADD45G, GNG7, TTYH1, KLK6, TOMM7, MYL12B, FGFR2, FKBP2, NASP, ATP2B1, RPL36AL, P2RY12, SRP14, STMN4, CCT3, EEF1B2, AHSA1, TULP4, NCAM2, SH3BP5, CD48, TMEM59, NPDC1, MT2A, RPL21, MT-CYB, EGLN3, MZT2B, NACA, CCL4L2, UCHL1, RALGDS, LIMCH1, FLNA, TMC6, RAD21, ITGB8, TYMS, POLR3G, FBXO32, NECAB1, KHDRBS3, AAK1, GCSH, ADAMTS8, CEP170, CMC2, CCDC88A, TUBB4A, PTPRC, ANLN, RPL5, RUFY2, JAML, PLCL1, AGPAT4, ARPP19, MT-ND5, RPL34, C11orf96, APOE, SLC6A8, SGCB, MORF4L1, NLGN1, NAA20, DLL1, MIS18BP1, SPTBN1, EMC2, MSR1, SRI, ID2, CD36, PACS2, FCGBP, C21orf91, SRGAP2, EVL, GPX4, CCNQ, CFL1, FN1, ATP1B3, RGCC, LDHA, GPM6A, CENPE, HAPLN2, GAPDH, CCNB2, PADI2, FUT8, DPP6, DPYSL3, MYO6, SLCO1A2, S100A8, HBEGF, CALD1, GRID2, NOP53, PIK3R1, KNL1, S100A1, SPAG9, CADPS, NINJ1, ACTB, CCSER2, UBA52, TMSB4X, MBNL1, MTDH, DYNC1I2, OTUD1, CCL4, CEBPD, ENPP6, OPHN1, IRS2, VDAC2, TUBA1A, HERPUD1, FA2H, PTK2, CEBPB, CTSH, SLC11A2, LAMTOR5, PJA2, STXBP3, IRF1, COL4A5, ZNF215, FGF12, PDE1C, JUNB, BCAN, MAP3K2, NKAIN4, MAG, RPL35, BANK1, CUEDC2, NCOA7, HES6, RPL12, DLG2, ACE, RPL23A, TRA2B, STX12, ZNF331, MGST3, GPSM2, RPL39, CNPY2, PXK, TOB2, DLGAP1, NDUFS5, RPL37, HCLS1, CTNNA1, MPDZ, SLC25A37, BOK, PHGDH, PTP4A2, GLUL, ALCAM, METRN, CCL3L1, PRF1, TPD52, ACAP1, PAK2, CLTA, RAN, LIMA1, POLR2F, COXFA4, FYN, NUSAP1, LMNA, PACC1, LSAMP, RETN, ZFP36L2, S100B, TERF2IP, EEF1D, SGK3, GPRC5B, ANXA1, IFITM2, NOVA1, SERPINB1, KLF13, MIDN, RORA, RPS6KA5, RPL22, RAB3IP, DNM3, BLTP1, NUF2, NR2F1, PARP8, PLIN2, SETD5, BEX1, GAL3ST1, C5AR2, CSTA, NLRP3, MRFAP1, OLFML3, SERINC1, DUSP6, RTL8C, RPL27, PPP2R5C, RTN1, OAZ1, JUND, ARGLU1, TMEM63A, GZMK, KIF13B, EGFR, NENF, SOX4, BEX2, SIGLEC10, JAM3, BACE1, SRGAP2B, CADM4, CXCL16, SERF2, PTPRD, BNIP3L, HIPK2, CD47, BNIP3, CNDP1, FAM131C, APOC1, ANKRD12, TXN, PFN2, THY1, NTM, RPL23, SYNE2, IL7R, ST18, LGALS13, NDRG2, SVIP, WASF2, MYH9, ENDOD1, SGO2, NBPF1, DENND3, MAF, THRA, RPSA, DAB2, NAMPT, USP54, PTPRE, RCN2, RGS13, NFKBIA, CFD, KTN1, ABCA2, BIN1, ZWINT, DPYSL5, APC, RIC3, HIF1A, MAPK10, CARNS1, TK1, SECISBP2L, TCEA1, C1QC, IVNS1ABP, TMED10, ASPM, HMGB1, EIF1, ZNF708, APBA2, GLDN, SPOCK3, HINT1, RPS21, ERO1A, DUT, PLEKHH1, RPL37A, TCF12, KCTD12, RTN3, ANPEP, SLC48A1, PIGT, NCOR2, PNISR, SCARB2, MAP7, TOMM20, SFT2D1, KIZ, TCAF1, DDIT4, PIP4K2A, SEC11C, CD22, PCSK1N, KLF6, SLC44A1, SMC4, PRKAR1A, CHURC1, SERPINB11, METTL9, GJC2, CD99, EFHD1, CACYBP, CLU, SLC1A3, CPVL, CD55, CTSD, SLFN5, GTF2I, TNR, LAMP1, BCAS1, ANXA5, VASP, VEGFA, PEBP1, TRIM9, CAPG, RPS27A, RHOA, PRMT2, COLGALT2, TXNL4A, AFMID, USP53, CXXC5, CASD1, LYVE1, RPL29, BLOC1S1, FAM110B, MFGE8, AKNA, SOCS6, GRN, ZCRB1, PLEKHB2, SCG5, IFNGR1, ID1, CDK19, CD79B, GIMAP7, RPL15, FRMD4A, RPS13, RPL14, SLC2A5, PTGDS, HNRNPR, MT-ATP6, HOMER3, TCF4, TECR, RAPGEF5, SELL, PMP22, CD8A, MAN2A1, FAM111A, C12orf57, SOCS1, MAP3K8, TNF, GAS7, TUBB4B, EREG, RTN4, DAAM2, NACAD, ZFP36, ANP32E, ZNF652, DHCR24, PPP1R14B, ITM2B, QKI, MKI67, ETV1, R3HCC1, CERCAM, EVI2B, VSIG4, DUSP1, JOSD2, UBE2C, PCSK7, RNF149, IL18, TUBA1B, FCGR1A, SHANK3, CAMLG, RPS2, FCN1, NME1, SERPINI1, FOSB, PEA15, NDUFS7, MAP4K4, PRRC2C, SOX10, FGL2, RNASE12, RPS9, FHL1, ZFAND5, CDKN3, AURKAIP1, RPS11, CXCR4, SYNJ2, FNDC3B, VAMP3, POLR2I, FAM229B, APBB1, TXNIP, ABCA8, STAB1, ABHD5, RPL13A, COTL1, BAG3, HSPA2, RRM2, RPL6, S100A9, DNAJA1, APOBEC3A, SH3BGRL3, CPEB2, FGFBP2, SPARC, TUBB, POLR3F, VIM, USP31, IFITM3, RPS10, LMTK1, CKB, ACSL1, OSBPL1A, RALGPS2, PGRMC1, GYPC, TMEM106B, C1orf162, KLRD1, RPL36, CD9, REXO2, GSN, APLP1, UBE2S, PAQR8, PHLDA1, ZBTB16, PLIN3, PKM, C3, BTG1, IER3, GRM3, ACYP2, EPN2, HLA-DMB, ISG20, SELENOW, TPT1, MT-ND2, CSF3R, HSP90AA1, RPL10A, RPS12, CNTN2, ZNF536, SHTN1, RPS16, RPL28, OLIG1, ETS1, RPS25, TMEM165, DYNC1LI2, MAP1LC3B, PFDN5, MVB12B, ATOX1, SLC11A1, CYTL1, PFDN2, ASCL1, ENAH, LPCAT2, VSIR, FRMD4B, SCOC, CSNK1E, HSPD1, PRDX2, SYTL3, DSTN, TIMP2, RNASE1, SRGAP1, MTURN, CMTM5, ELOB, NSL1, CXADR, EDIL3, H3-3A, MAP7D1, CLCN3, CEP55, PAQR4, SMAP2, NICOL1, PMP2, CFP, RPL10, GZMA, CPM, TJP1, FOLR2, MAP2, MTCH1, DIXDC1, CPOX, GJB1, CCL3, EIF5, INF2, AKAP9, VAPA, S100A4, NDUFB6, DIP2B, SOD2, MT-CO3, PEX5L, CLNS1A, PDLIM5, SOD1, MAP1A, KDM6B, FTL, AGAP1, HSPH1, CDK18, RPS20, LUC7L3, SMCHD1, CD7, TNFRSF1B, RPS26, VCAN, TMEM167A, LAMP2, CTSL, NDUFB2, PHPT1, RPS18, TYROBP, ELAPOR2, CBR1, ENOPH1, UPP1, CALM3, MRC1, IER2, AK5, GSTO1, RYBP, CD79A, DDRGK1, LGALS12, ARPC5, FGR, BPTF, TUBB2A, TPPP, TACC1, GALNT13, SGK1, ZCCHC24, RAMP1, PSAP, CSF1R, PTMS, TYRO3, CD247, POLR2J, TNRC6B, MT-ND1, PTN, MARCKSL1, PLAAT4, GCA, RPL3, SF1, MNDA, RACK1, GET1, NRCAM, N4BP2L2, TNK2, RPL35A, CTTNBP2, BLVRB, TTLL7, SDCBP2, TOP2A, MS4A1, SMC2, AMER2, SPP1, B3GAT1, SCD, HNRNPA2B1, CD14, FPR1, MEF2A, SEMA6A, STK4, PSIP1, KCNJ10, CD8B, ATP6V0E2, FGD4, MTMR10, TMEM98, RPL7A, CSF2RA, CYBB, HLA-B, GALNT7, CKS2, RPL18A, ANP32B, MPEG1, CCNB1, TNFAIP2, TMEM141, GLIPR1, RPL13, APBB1IP, YBX3, PLAAT3, SAMSN1, SCRN1, APLP2, RAB10, NIPAL3, GSTP1, TGFBI, TBC1D12, GK, C3AR1, C1QL1, RGS10, MGLL, RPS15A, SERPINA1, SPECC1, HAVCR2, CYBA, THBD, NPC2, SRSF5, FCER2, RPS23, RPL11, BIRC5, RPLP1, RPLP2, SKP1, GPNMB, TYMP, RPL31, KIF11, CD24, DDX24, PAFAH1B2, RPS4Y1, YBX1, PPP1R12A, IFNG, RPS6, C1orf122, PARP1, ZKSCAN1, CCL5, PRR18, FERMT2, HLA-DQB1, RFTN2, SH3GL3, NKTR, CD81, HNRNPA1, ARAP2, MACF1, ATM, FXYD6, F3, PRDX1, RDX, XCL2, NFIB, RNASET2, UGT8, ITPR2, KIF20B, UBB, RAB9A, CRYBG3, RPLP0, LMBRD1, SMOC1, ARPC1B, FABP5, KPNA2, TF, RPS7, ZFYVE16, AP1S1, ARHGAP24, ANAPC11, PICALM, RPS28, CD2, IKZF1, KIF1B, MTUS1, DDX17, ANK3, PDK4, RPL27A, GLTP, GLCCI1, NINJ2, HLA-DPA1, APOBEC3G, SORT1, LCP1, TNFRSF13C, HCST, HSPB1, MAT2A, PTMA, CELF2, ACTG1, RPL32, H2AZ1, HLA-A, WSB1, MAP4K5, BCL2A1, RPS29, LTC4S, AMD1, BBX, APOD, FOLH1, UTRN, LARP6, MKLN1, LST1, BHLHE41, CASK, MTSS1, YWHAQ, PRKACB, CPE, SERINC5, ZNF431, RPL24, ZEB2, TMEM125, MBNL2, SBDS, RPL19, TALDO1, P4HB, SLC16A10, FCER1G, FAU, TMEM100, JMJD1C, CD63, RDH11, CRYAB, CADM2, MXI1, DOCK4, CLDND1, LGMN, ZCCHC17, RPL7, MOSPD2, SOX2, SEM1, CFL2, DST, SLC6A1, IL32, AOPEP, PROX1, GPIHBP1, NKG7, TCEAL7, SLAIN1, ITGAV, LAPTM5, ZFHX3, TUBA1C, KCNMB1, PCDH17, PON2, PPIA, PRKCSH, GNLY, CRYL1, HLA-DQA1, MCL1, ASIC4, UBL3, TTYH2, ARL8A, TSC22D1, MTPN, FAM181B, ARHGEF2, SESTD1, HLA-DRA, FERMT1, TREM2, C12orf76, DNAJC6, ETFB, SNX1, FCGR2B, TMEM144, GPCPD1, ABCA6, APP, PAQR6, MAP9, KLF9, AIF1, AP2S1, ARPC3, FAM234A, ATP1A1, NIPA1, NPC1, TSC22D3, NT5DC1, LGALS14, ELAVL3, SCCPDH, GAMT, TPM4, DLL3, ZFAND2A, B3GAT3, RPL18, COX5B, KIF1A, ZNF462, FAM171A1, RPL41, SRPK2, HACD3, COBL, DOCK9, ATP13A3, CLASP2, FAIM2, CDK1, CLEC12A, SLC43A2, LGALS3, FCGRT, ERMN, SLC22A17, ETFRF1, RPL8, TRPM2, PLAUR, DUSP2, IRAK3, CLEC5A, TMIGD3, CCL14, ATP6V1G1, SLC25A5, S100A11, TSPO, KIF21A, NDUFC2, STAMBP, DMAC1, GPR34, QDPR, KAZN, NFIA, RGS1, RAP1GDS1, GPD1, PLAC8, CCDC90B, HOPX, RESF1, LDHB, ABCA1, NABP1, KLRC2, C1orf198, CHRM5, DLC1, GRIA4, CHD1, VXN, RPL30, GRB2, FCGR2A, MT-CO2, HSBP1, SOX6, RHOU, ZNHIT1, MAPK8IP1, CD3G, CDH5, HSP90B1, CEMIP2, CD27, ATP5F1E, GZMH, MCRIP1, PCSK6, MT3, P2RY13, SNRPN, PLBD1, REEP3, BTG2, RBP7, S100A13, RETREG1, CD37, AIF1L, MT-ND3, AREG, CXCR6
Column: jciinsight-7-148990-s105.xlsx-Supplementary_Table_8-Human_Aggregated_0_65_Resolution
Caption: Supplemental tables 1-12

Genes (1426): IFNG, FA2H, TUBB, RPLP1, NTM, NDRG2, ARL6IP1, HOPX, ZBTB20, KIF11, SLC24A2, CA2, ID1, BPTF, STAMBP, SRGAP1, PEPD, KLF9, COTL1, HSP90AB1, ZCCHC24, ARPC1A, MAP7D1, CREG1, TERF2IP, SPTLC2, RPS15, AURKAIP1, GNAI1, SCG5, ZFYVE16, RTN1, VSIG4, PCBP4, CHD1, SORT1, IFITM2, CD37, GSN, AP1S1, TNK2, RPL19, FDFT1, ZNF488, MYL12B, SERPINI1, RPS26, RGS10, GPR34, MYLK, B2M, FIS1, KNL1, ETFRF1, RAP1GDS1, CTSB, TRIM2, IRS2, RASSF2, STMN1, GRIA4, NKG7, PSAP, GRM3, THBD, THBS1, TPM4, CTSW, RPL28, FRMD4B, ARPC1B, TMC6, PTPRD, ARHGAP24, CH25H, ALOX5AP, CALD1, RTKN, SAT1, CTNNA1, MBP, FGD4, MIGA1, SERPINB1, KCNJ10, PPA1, BEX1, LSAMP, KAZN, ABCA6, SRP14, IL1R2, GCA, SECISBP2L, ZCRB1, PHF14, LMTK1, COBL, FTL, CSF2RA, MBNL1, PPP2R5C, GTSE1, ATP5F1E, RPL37, HSPA6, C5AR2, PLAUR, LMBRD1, OLIG2, WASF2, PLIN3, SIRT2, DUSP6, PKM, EFHD1, TRIM9, RAC1, AAK1, VWA1, MXI1, HCST, SLC25A5, ELAVL3, FGFR2, RCN2, NFIA, SLC43A2, VXN, ZFAND2A, LGALS3BP, FLNA, RPL13, GLCCI1, MRC1, CYBB, NCOA7, RHOA, TPT1, CNN3, CNTNAP4, SRP9, ZDHHC20, GAS7, MAP4K4, TCAF1, ZFP36L1, ATP13A3, RPL7, CCL3, METRN, RHOB, OTUD1, GPNMB, SPAG9, RPL18A, TTYH1, TUBB2B, SNX6, GZMA, RPL7A, RPS2, MKLN1, GNG7, PDLIM5, MARCKS, AHNAK, SPARC, NKTR, SLIRP, RPL9, EEF1D, FCGBP, LDHA, GCSH, RPL27A, CRYBG3, RPS14, MCRIP1, KDM6B, CORO1A, EGFR, CHURC1, AGPAT4, CD7, TMEM151A, NICOL1, CLCN3, PFN2, C5AR1, LPCAT2, ETS1, AKAP9, COL9A3, UBE2C, AGFG1, HSPE1, CMTM5, CFP, CTSS, KLF2, PFDN2, SDCBP, PCBP1, SLFN5, FXYD6, CENPF, RPL41, BCAS1, P4HB, HBEGF, CCND2, FBXO32, FAM181B, ERBB3, APBB1, CD84, DNAJB1, SMOC1, IFITM3, DIP2B, NAP1L1, AKAP11, SOX10, CSNK1E, TMEM87A, RND2, LYVE1, SERINC3, ABCA1, R3HCC1, SRPK2, TRA2B, PLEKHB1, PRRC2C, RPLP2, KLK6, IER3, PRF1, ARPC5, KIZ, CYFIP1, TMEM106B, JUND, RNF130, THY1, GRB2, KIF13B, NPDC1, DDIT4, RPS27, MAN2A2, TMEM144, NPC2, CCSER2, PTMA, HIF1A, MACF1, GTF2I, ASPM, FOSL2, UTRN, CD2, FCER1G, MSR1, SYNJ2, BEX2, SGK1, FAM131C, CTSH, ABCA8, MFSD6, NFASC, RPS19, ATP6V0B, CCL4, TCEA1, GAPDH, FGF12, CXXC5, EVI2A, TARS3, TSPAN3, UCHL1, DNER, SEC62, RYBP, N4BP2L2, SLCO1A2, ASIC4, CDKN1C, CELF2, RAB10, PTGES3, CXADR, PHLDA1, ARL2, DLGAP1, BRI3, MS4A1, BEX4, SLC25A37, GPCPD1, GPD1, CCT3, LMNA, PCLAF, ATM, CKS1B, STRN, CXCL16, MT-CO1, SRCIN1, FAM111A, CLDN11, TYMS, FAM234A, SERINC1, COX8A, SNX1, RPSA, BTG2, HLA-DQA1, GADD45B, PLXDC2, NUSAP1, PPIF, ATP6V0E2, ZNF431, FCGR2B, MAPK10, TBC1D12, RPS13, ENAH, TACC1, SMAP2, GPIHBP1, SH3GLB1, SH3GL3, SLC48A1, JUN, SKP1, PHLDB1, RNF149, TOMM20, MVB12B, PACS2, KIF21A, BANK1, SOCS1, HNRNPR, RPL14, MYO6, TPI1, CRYAB, CD36, S100A8, DSEL, ENHO, PHLDA3, ATOX1, PHACTR1, RAB4A, SOCS3, CHRM5, HSPA8, HAPLN2, CNPY2, SCRG1, APBA2, JMJD1C, PCDH9, SCOC, NDUFB2, PDGFA, PEA15, CLASP2, FGFBP2, CD47, KIF1B, RPL15, NINJ2, VDAC2, SOD1, PROX1, VAMP3, WSB1, DLL1, PRRG1, CYTL1, RPL34, C12orf76, TGFBI, KIDINS220, S100A9, HLA-DRB1, SOD2, REEP3, CNTN2, RPL21, ID2, CEBPB, GZMB, TIMP1, SRGAP2C, CKAP2, CD3D, NRBP2, CRBN, SERPINA1, PEBP1, HAVCR2, H2AZ2, ADIPOR2, COPS9, CSTB, RPL38, RPL22, CHADL, MAG, TNRC6B, CASK, RTN3, MAPRE2, CST7, RPS5, PMP2, RNF141, P2RY13, NKX6-2, LHPP, CD24, SRGAP2B, IRF1, ELAPOR2, TMEM125, CAPG, CD8B, CCDC88A, CFD, ITGAV, HSPB1, SPP1, KCNMB1, CSF1R, SLC31A2, NR2F1, ACTG1, TSC22D1, DYNLL1, RPL23A, KIF1A, FYN, ASPH, HINT1, AKIRIN1, RAB14, ITGAM, MXD1, XCL2, MT3, EIF1, CALM2, S100A6, SAR1B, H2AZ1, EMP3, TMSB4X, CRYL1, UBB, RPAIN, HLA-DMB, CCNQ, CEP55, MT-ND4, POLD2, MARCKSL1, RNF213, RPS12, JAK1, MFF, DNAJB2, ENPP2, HLA-B, B3GAT1, FOLH1, EPB41L2, RRM2, C3, MT-CYB, MOG, SOCS6, HACD3, GPSM2, STAB1, ZEB1, RAPGEF5, ACYP2, RPS4X, DLG2, SLC25A3, CFL1, LGI3, GJC2, CD99, ZWINT, SCCPDH, CCNL1, DOCK4, MAP1LC3B, CADM4, TKT, PRDM1, MAP9, RAB40B, EPB41L3, DDX17, JPT1, PARP1, APOD, NDUFAF3, AK5, FN1, LIMS1, EMC2, HLA-E, APOBEC3G, MYRF, RALGDS, LAMP2, CLIC3, VAPA, PCNA, ADAM8, YWHAH, PGRMC1, PPP1R14A, KLF13, MAP1B, MKI67, NASP, SFT2D1, GPX4, TXN, C1orf198, FAR1, NDUFS7, PMP22, VAMP2, ZFP36L2, AIF1L, PAQR8, TXNIP, RPL36, FOS, MFGE8, LGALS1, NDUFS5, CLEC4E, RHOU, CCL3L1, CDK1, DLC1, ZDHHC9, APP, YBX3, MNDA, NIPA1, GALNT13, PPP1R12A, TTYH2, SCD, RPL37A, SYNE2, HK2, LUC7L3, MT-ND1, FKBP2, AGAP1, CCDC90B, GRIA2, HIPK2, FOLR2, RALGAPA1, LILRB4, PCDH17, OSBPL1A, TIMP2, NR4A1, EFHD2, HMMR, BCAT1, MORF4L1, PHYHIPL, MT-CO2, EML4, TCF4, ARFGEF3, BNIP3L, MAP3K8, SLC11A2, SNRPN, RAB7A, FUT8, ADAMTS8, C1QL1, ENO1, PIK3R1, SLAIN1, OLFML3, RPL23, YWHAQ, CAMK2N1, SLC16A10, S100A13, TFRC, RPS8, RPL4, SLC2A5, MT2A, CEP170, RAP1B, TMEM98, RGS1, DOCK9, FMNL2, LST1, JAML, NDUFC2, MZT2B, SGO2, ANPEP, DDX24, RPLP0, TPD52, SEC14L1, NAA20, ZNF708, CTTNBP2, MS4A4A, FERMT2, DBI, RETREG1, TUBB4A, PPP2R2B, ANLN, PLBD1, P2RY12, DAAM2, NENF, SF1, H3-3A, AP1S2, PABPC1, KLRD1, CXCL8, TTLL7, CD69, LIMCH1, KLRF1, SLC16A3, TSPAN15, FAM110B, DUSP2, FCGR3A, HLA-DPB1, ANXA5, CPOX, RPS6KA5, DEK, PPIA, MS4A6A, CD163, UBL5, CALM3, RPL36AL, TYRO3, TOP2A, GPN3, IFNGR1, RABAC1, CERCAM, DPYSL2, FNTA, ITPR2, AMD1, PRMT2, FTH1, AMER2, ARL8A, KLRB1, CUEDC2, NIPAL3, RHOBTB3, C12orf57, ANK2, CMC1, RTL8C, MYL12A, MGLL, ABHD17A, TLE4, RPL6, USP53, RUFY3, POLR2F, FAM107B, RPL35A, HOMER3, IL18, FAXDC2, SELENOP, HLA-DRB5, SCG3, PTN, SVIP, ST18, RPS20, BNIP3, UBE2S, ARPP19, ATP6V1E1, DUT, QDPR, HTRA1, EVI2B, CD63, IL1B, PSIP1, CYP27A1, ETV1, ANKRD12, HSPA2, PRKAR1A, PLLP, PDE1C, C1orf162, GLDN, TMEM63A, NEMF, KLF6, MGST3, IGSF6, PTPN11, GIMAP7, BBX, AOPEP, PARP8, BMP7, TBCB, PLEK, STXBP3, ZFAND5, CXCR4, HSPA1A, PTMS, LANCL1, DDR1, VMP1, LGMN, PRNP, DNAJC6, SLC2A3, UBA52, LARP6, CD300E, CERS2, RAB9A, TYMP, FAM13C, ACTB, NFIX, MT-ATP6, PACC1, NAMPT, TSC22D4, GLUL, LIFR, MTDH, BLOC1S1, BTG1, TMIGD3, CLNS1A, RPS27A, TMEM165, SPART, RACK1, ANXA1, PDAP1, TJP1, PICALM, TK1, DSTN, KIF3A, ANAPC11, ATP1B1, NLGN1, ANKS1B, PADI2, TSC22D3, GNLY, ACER3, CPE, IL6ST, NCAM1, EVL, HLA-A, DPYSL3, CALM1, HIP1, MRFAP1, S100A12, ZKSCAN1, EGR2, TYROBP, RPL29, RPS23, RPL13A, COLGALT2, FAU, ZNF462, ZNF652, HLA-DPA1, SLCO3A1, SQLE, OLIG1, PEX5L, MTURN, ELL2, CDK18, MAL, GRID2, SEC11C, RPL30, APOE, DIXDC1, SPTBN1, IVNS1ABP, C21orf91, RPS18, TOMM7, TRAPPC2L, H4C3, PTPRZ1, BHLHE41, UBC, NLRP3, APLP2, ACAP1, ITGB8, LTC4S, MT-CO3, VASP, AREG, RAN, RPS7, NBPF1, MEF2C, RPL31, CLIC4, PHPT1, SMCHD1, HES6, ACSL1, S100A1, BAG3, SERF2, SYPL1, GPM6B, ZEB2, REXO2, EGLN3, MAPT, BCAN, USP54, CACYBP, HMGB2, ROGDI, FAM171A1, SRSF5, RPL18, SBDS, TREM2, FGL2, CKS2, PON2, PLCL1, MAP7, GLIPR1, NRCAM, CADM2, EDIL3, SRGAP2, MAT2A, RPL12, ARPP21, H2AX, CDK19, HLA-DRA, C1QC, HEPN1, CD93, RPL26, C1orf122, FCGR1A, MPC1, TNFRSF13C, APOBEC3A, STK4, CTSL, GOLM1, VEGFA, SAP30, OCIAD1, TF, NDUFA5, MTUS1, PRKCSH, DNAJA1, NDUFB6, S100A10, C3AR1, NSL1, ARHGAP21, PFN1, CCL4L2, RPS4Y1, SLC44A1, GPR37, ATP2B1, ZFP36, PSD3, IRAK3, HSP90AA1, CD8A, PTP4A2, CD55, ATP6V1G1, LAPTM5, LIMA1, THRA, DUSP1, ATP1B3, MAP2, MOB3B, GPRC5B, LCP1, SH3BP5, ZNHIT1, GATM, LDHB, GSTO1, AP2S1, RGS2, RAD21, RAP2A, SMC2, ELOB, ASAH1, JAM3, C1QA, RPS11, PFDN5, METTL9, PHGDH, IL7R, POLR2J, CX3CR1, MAFB, RDX, ELOVL1, RNASET2, ETFB, FGR, STMN4, SH3BGRL3, PRDX2, FNDC3B, ARPC2, JUNB, VIM, LIPE, SYTL3, RPL24, ARHGAP23, ZDHHC14, GNAS, CFL2, SOX2, NINJ1, CDKN3, HLA-C, HNRNPA1, MYH9, NOVA1, DLG1, PNISR, RPS25, LTB, CKB, NPC1, RBX1, ZNF331, COL4A5, RPL3, ZNF428, ZBTB16, GAL3ST1, DSE, VCAN, UQCRH, PTPRE, CST3, SOX8, RUFY2, HLA-DQB1, LAMP1, FERMT1, ITM2B, EEF1A1, KHDRBS3, KLRC2, PLTP, MPEG1, APBB1IP, CD3G, CADPS, SLCO2B1, SELL, RPS16, TCEAL7, MAPK8IP1, HIGD1A, HMOX1, CLTA, PSMB5, ABHD17B, ANKH, HSP90B1, TMEM141, CD79B, KCNK1, TUBA1A, QKI, DST, GLTP, MIS18BP1, NCAM2, ENOPH1, KPNA2, NUCKS1, IL32, CPVL, CNOT6L, PAPSS1, DLL3, VSIR, CSF3R, CTSD, RPL10, CNDP1, MAGED1, TTC3, PRDX1, CCNI, HP1BP3, RPL35, NCF2, C1QB, GABARAPL2, SCIN, KCNMB4, DHCR24, RNH1, ERMN, MTCH1, ISG20, DPYSL5, SASH1, CARNS1, EPN2, TSPO, TNR, NCOR2, ZFHX3, MEF2A, FKBP5, RFTN2, CALR, RPL39, EREG, SLC22A17, SHD, ANP32B, ERO1A, TREM1, TMEM100, OGFRL1, DTYMK, BCAP29, ADM, PCSK6, ANP32E, PRR18, ARGLU1, GPR183, LAMTOR5, DYNC1LI2, SETD5, SESN1, NRXN1, SELENOW, IFI30, DOCK5, ALCAM, TCEAL4, SUMO2, VBP1, ANK3, NAPEPLD, CD79A, CLDND1, FHL1, PTTG1, TCF12, GALNT7, BIRC5, FMC1, RNF13, C12orf75, MOBP, CCNB1, CPM, CD27, ANXA2, NFIB, H1-3, MTSS1, ATP1A1, CD9, GZMK, DYNC1H1, TMED10, TPPP, AIF1, RTN4, RPL27, DNM3, NACA, ARAP2, GK, EID1, GAMT, CD52, TMEM167A, MTPN, HMGB1, DDRGK1, HCLS1, ATP8A1, BCL2A1, CSTA, IER2, NKAIN4, ASCL1, CNP, STXBP6, TUBA1B, RBP7, RPL32, GSTP1, SHTN1, HNRNPA2B1, HLA-DQA2, FAIM2, TPX2, SGCB, ADAP2, CD247, CMC2, CEMIP2, PCSK1N, RPL8, TMPO, RETN, TALDO1, CD48, SAMSN1, SEMA6A, RPS21, HLA-DMA, CLEC5A, METRNL, MERTK, NABP1, CCNB2, NT5DC1, PLAAT4, RNASE1, GZMM, PIGT, NUF2, HSPA1B, FCGR2A, MT-ND5, MCL1, ABCA2, BIN1, LTA4H, SGK3, ZNF536, USP31, SPCS2, GPM6A, IER5, SCRN1, EEF1B2, SCD5, RPS15A, S100B, SCARB2, EEF2, DPP6, ATP5MJ, HMGN2, MOSPD2, PRUNE2, MT-ND3, ZCCHC17, CD44, TUBB2A, CEBPD, JOSD2, MIDN, CXCR6, SLC11A1, PTGDS, PLP1, RPS9, ARHGEF2, TECR, GADD45G, SLC1A3, CDKN2C, DENND3, APLP1, COXFA4, SOX6, LPAR6, RPL10A, B3GAT3, TMEM176B, EIF1AX, PRKACB, APOC1, PLAC8, GZMH, TNF, HSPA5, FRYL, KCTD12, PPP1R14B, HSPH1, RALGPS2, TXNL4A, SPECC1, RORA, ABHD5, LYZ, PAQR4, HSBP1, PLIN2, PCSK7, OPHN1, MAP3K2, CLEC7A, TSPAN5, NECAB1, SIGLEC10, RPS28, BACE1, LGALS3, SRGN, CLEC12A, RESF1, UGT8, SRI, KIF20B, BEX3, FOSB, ENPP6, SOX4, PIP4K2A, APC, IKZF1, TMEM59, STX12, PDK4, BLVRB, MAP4K5, ARPC3, GJB1, RAB3IP, MTMR10, PLAAT3, GOLGA4, RPS3, PLPP2, FRMD4A, AHSA1, RPS3A, OAZ1, SPON2, SERINC5, S100A11, TUBA1C, RPL5, TULP4, ITGAX, SESTD1, FCGRT, KLF4, AKNA, CLU, HERPUD1, RGCC, PXK, CD81, SPOCK3, RDH11, FEZ1, SLC12A2, AFMID, PAFAH1B2, CPEB2, PHACTR3, NME1, TNFAIP2, SMC4, MAF, PTPRC, MBNL2, DAB2, GET1, RPS10, CCL5, KTN1, A2M, SLC25A4, MAP1A, CBR1, UBL3, GYPC, PPDPF, INF2, EGR3, EIF5, SYT11, C11orf96, DYNC1I2, CENPE, FKBP3, POLR2I, ENDOD1, PGK1, BOK, RIC3, NOP53, SEM1, MS4A7, ADGRG1, KIF5C, FAM229B, COL18A1, FPR1, ARL4C, CSRP1, CCP110, PJA2, PAQR6, S100A4, UPP1, NDRG1, MPDZ, TNFRSF1B, NACAD, GOLIM4, CYBA, PLEKHB2, PLEKHH1, HSPD1, ENPP4, GRN, RAB2A, CASD1, CES1, PTK2, MAN2A1, RPL11, RPS24, RPS6, ANGPTL2, RPS29, DMAC1, YBX1, SLC6A8, SLC6A1, CD74, PCMT1, TOB2, NFKBIA, BLTP1, FCN1, MYL6B, RAMP1, TMEM178A, IDH2, MT-ND2, COX5B, CD14, TUBB4B, FABP5, EGR1, PAK2, CAMLG, YWHAE
Column: jciinsight-7-148990-s105.xlsx-Supplementary_Table_8-Unnamed_7
Caption: Supplemental tables 1-12

Paper: PMC9309065
